Paper: PMC6732954
Source: Rummagene, which extracts columns of genes from supplementary tables. Genes are given as human symbols even where the study used another organism, and not in the table's order.

Column: ol-18-04-3682.nxml--Gene
Caption: ELAVL1 exhibited a hazard ratio value of >1 and were defined as ‘harmful genes’ (**Table I**)  Survival analysis of 10 m6A regulatorsELAVL1KIAA1429YTHDF3METTL14ALKBH5WTAPMETTL3FTOYTHDF2YTHDF1
Genes (10): ALKBH5 ELAVL1 FTO METTL14 METTL3 VIRMA WTAP YTHDF1 YTHDF2 YTHDF3
